Paper: PMC2997609
Gene lists read by software from the paper's tables and supplementary files (Rummagene). Names were converted to human gene symbols, whatever the organism studied; row order is not kept.

Column: JBB2011-970382.nxml--New_Name
Caption: Most of the extensively characterised acetyltransferases are known as nuclear enzymes (see **Table 1**)  Lysine (K) acetyltransferasesGNAT familyKAT1KAT2KAT2AKAT2BKAT9p300/CBP familyKAT3KAT3AKAT3BMYST familyKAT5KAT6KAT6AKAT6BKAT7KAT8nuclear receptor coactivatorsKAT13AKAT13BDiversKAT4KAT10KAT11KAT12KAT13CKAT13D
Genes (17): KYAT3, EP300, CLOCK, NCOA3, GTF3C4, ELP3, KAT6A, KAT6B, NCOA2, AADAT, KAT2B, KAT2A, KAT7, KAT5, CREBBP, KAT8, NCOA1
